Paper: PMC12681962
Source: Rummagene, which extracts columns of genes from supplementary tables. Genes are given as human symbols even where the study used another organism, and not in the table's order.

Column: MCO2-6-e70528.nxml-TABLE_1-Category
Genes (9): FBXO28, FBXW2, FBXW7, ITCH, MUL1, RNF20, RNF34, TRIM32, TRIM56
